Paper: PMC11368688 (part 25 of 34)
Source: Rummagene, which extracts columns of genes from supplementary tables. Genes are given as human symbols even where the study used another organism, and not in the table's order.

Column: mmc3.xlsx-RPE_cellular_component-Unnamed_1912
Genes (8): ACO1 MCCC2 SNX4 SPCS3 TCIRG1 TMPO TUBA1A VPS26B

Column: mmc3.xlsx-RPE_cellular_component-Unnamed_1913
Genes (8): DPYSL2 KRT5 PPA2 QDPR SMARCC2 SRI UBXN6 WDR1

Column: mmc3.xlsx-RPE_cellular_component-Unnamed_1914
Genes (8): EIF4H GLOD4 HCFC1 KRT1 MYG1 PRELP RPL30 SLC25A4

Column: mmc3.xlsx-RPE_cellular_component-Unnamed_1915
Genes (8): BANF1 HNRNPH3 HSPB8 KRT6B MPP2 PSPC1 RHOF SLC25A23

Column: mmc3.xlsx-RPE_cellular_component-Unnamed_1916
Genes (8): ABCA2 CCAR1 CNN1 GFRA2 L2HGDH NDUFA7 PPM1B SART1

Column: mmc3.xlsx-RPE_cellular_component-Unnamed_1917
Genes (8): CTNNB1 KRT16 NIPBL PIK3C2A PSMC5 SLC27A2 UBR5 XPO7

Column: mmc3.xlsx-RPE_cellular_component-Unnamed_1918
Genes (8): BST2 CCAR2 CYRIB ECI1 GPD1L H1-0 PRPF6 SRP14

Column: mmc3.xlsx-RPE_cellular_component-Unnamed_1919
Genes (8): ARID1B COLGALT1 GJA1 KRT2 PLCD1 SRRM2 TIMP3 TSPAN3

Column: mmc3.xlsx-RPE_cellular_component-Unnamed_1920
Genes (8): ACTN4 CSRP2 DDB1 IGF1R NDUFA9 PLOD2 PTMA UQCRB

Column: mmc3.xlsx-RPE_cellular_component-Unnamed_1921
Genes (8): CPSF6 EPB41 HNRNPUL2 NDUFA10 NUBP1 PTDSS1 RLBP1 RPL4

Column: mmc3.xlsx-RPE_cellular_component-Unnamed_1922
Genes (8): ATXN10 CPSF7 HEPH HNRNPU MFGE8 POLR2G RBM14 TMPO

Column: mmc3.xlsx-RPE_cellular_component-Unnamed_1923
Genes (8): API5 CTBP2 IQGAP1 LAMA5 MYRIP RANBP2 SLC35F6 SMARCC2

Column: mmc3.xlsx-RPE_cellular_component-Unnamed_1924
Genes (8): CAPN1 CSPG4 MYG1 PFKM TRAPPC1 TRAPPC8 UBE2M UQCRC2

Column: mmc3.xlsx-RPE_cellular_component-Unnamed_1925
Genes (8): ACAD9 ALDH3A2 HSPA4 LPCAT1 NDUFB10 RHOF SPTBN2 TRIM28

Column: mmc3.xlsx-RPE_cellular_component-Unnamed_1926
Genes (8): CFL1 DDAH1 GALNT1 HNRNPD L2HGDH RPL21 TMED10 TMEM160

Column: mmc3.xlsx-RPE_cellular_component-Unnamed_1927
Genes (8): ANXA2 CKAP5 GRWD1 NPC1 PDS5A PRKDC SLC27A2 THY1

Column: mmc3.xlsx-RPE_cellular_component-Unnamed_1928
Genes (8): ARHGDIA CRYAB GPX4 INSR PFAS RBM39 SRP14 UCHL1

Column: mmc3.xlsx-RPE_cellular_component-Unnamed_1929
Genes (8): ABCB7 DCLK2 EIF4A3 EIF4G2 IGF1R KHDRBS1 MAGI2 OLA1

Column: mmc3.xlsx-RPE_cellular_component-Unnamed_1930
Genes (8): CBX8 CXADR ETFB PDLIM4 PDS5B RLBP1 SERPINH1 TWF2

Column: mmc3.xlsx-RPE_cellular_component-Unnamed_1931
Genes (8): APP CD46 FUS MFGE8 NDUFV3 PAFAH1B2 TMEM43 TXNL4A

Column: mmc3.xlsx-RPE_cellular_component-Unnamed_1932
Genes (8): HINT1 IQGAP1 PFKL RAB6B SNRPA1 TAP1 TOR1AIP1 TSFM

Column: mmc3.xlsx-RPE_cellular_component-Unnamed_1933
Genes (8): AGPAT4 BCKDHA CA2 CRKL EPS8L2 LGALS3 RAC3 UQCRC2

Column: mmc3.xlsx-RPE_cellular_component-Unnamed_1934
Genes (8): ANXA6 CELF1 MAN2B2 NDUFB10 NUP210 PAK2 SAE1 THOP1

Column: mmc3.xlsx-RPE_cellular_component-Unnamed_1935
Genes (8): ARFGAP1 BCAM CYB5R2 EFR3A FASN GALNT1 LONP2 THRAP3

Column: mmc3.xlsx-RPE_cellular_component-Unnamed_1936
Genes (8): AKR1B1 ALDH5A1 ENO2 HNRNPA2B1 NPC1 OC90 SRP9 TIMM44

Column: mmc3.xlsx-RPE_cellular_component-Unnamed_1937
Genes (8): ARHGDIA FN1 NUP205 PGAM5 PSMB6 RPA1 STX8 TOLLIP

Column: mmc3.xlsx-RPE_cellular_component-Unnamed_1938
Genes (8): CDK5RAP3 CRAT EIF4A3 GNB2 PIP4K2C PRDM16 SERPINF1 VBP1

Column: mmc3.xlsx-RPE_cellular_component-Unnamed_1939
Genes (8): CHERP CLU FN3KRP GNAQ GPAA1 PRKCB RIDA SH3BGRL3

Column: mmc3.xlsx-RPE_cellular_component-Unnamed_1940
Genes (8): ADK CBX8 CEBPB MATN2 PLD5 PRPF3 SF3B4 WARS1

Column: mmc3.xlsx-RPE_cellular_component-Unnamed_1941
Genes (8): CCT8 PCBP1 PCDH7 POGLUT3 S100A11 SYT17 TXNL4A VPS4A

Column: mmc3.xlsx-RPE_cellular_component-Unnamed_1942
Genes (8): ACP1 AGK EXOSC4 FNDC3A NASP PFKL SCAF4 SF3B3

Column: mmc3.xlsx-RPE_cellular_component-Unnamed_1943
Genes (8): AHCYL2 BCKDHA BRD3 C1orf35 CAND1 COL18A1 DCLK1 ZDHHC5

Column: mmc3.xlsx-RPE_cellular_component-Unnamed_1944
Genes (8): CSNK1G2 DHCR7 NCEH1 NOMO1 RHOB SAE1 TLN1 YWHAG

Column: mmc3.xlsx-RPE_cellular_component-Unnamed_1945
Genes (8): ATP6V1C2 DAG1 NUP98 PDPR PI4KA SORBS2 TBCA TIMM44

Column: mmc3.xlsx-RPE_cellular_component-Unnamed_1946
Genes (8): APPL1 DVL3 GALM KRAS PLEKHA7 PLXNB3 PSMB6 UQCRFS1

Column: mmc3.xlsx-RPE_cellular_component-Unnamed_1947
Genes (8): C2CD5 ERG28 KPNB1 PRDM16 RAB33B SLC17A5 UBE2N VPS54

Column: mmc3.xlsx-RPE_cellular_component-Unnamed_1948
Genes (8): BAIAP2 GSTM3 NUP153 PDLIM7 PPIH RALB SCRN2 SH3BGRL3

Column: mmc3.xlsx-RPE_cellular_component-Unnamed_1949
Genes (8): ADD3 AMFR ASPSCR1 ATP1A3 CELSR2 RAB33A UBXN4 USP9X

Column: mmc3.xlsx-RPE_cellular_component-Unnamed_1950
Genes (8): BIN1 CTBP1 GTF3C1 LNPK NUDT16L1 PHC2 SF3B4 USO1

Column: mmc3.xlsx-RPE_cellular_component-Unnamed_1951
Genes (8): ACSS1 CTNND2 DSC1 FDPS PAFAH1B3 PIP RAB5A S100A11

Column: mmc3.xlsx-RPE_cellular_component-Unnamed_1952
Genes (8): ACP1 AP1S2 ATP6V1A HNRNPH1 MSI1 MYEF2 PDXK RAMAC

Column: mmc3.xlsx-RPE_cellular_component-Unnamed_1953
Genes (8): ALDH1L1 C1orf35 CSTB CTSV CYC1 GOLGA4 NAT10 PDHB

Column: mmc3.xlsx-RPE_cellular_component-Unnamed_1954
Genes (8): CACNA2D1 CISD2 FKBP10 PRPH RHOB RNF170 TBL2 VMA12

Column: mmc3.xlsx-RPE_cellular_component-Unnamed_1955
Genes (8): ATP6V1C2 AZGP1 CCNA2 CPNE1 LIMS1 PTBP1 RDH5 RPTOR

Column: mmc3.xlsx-RPE_cellular_component-Unnamed_1956
Genes (8): AP2M1 GALM IGF2R KRT85 NDUFS6 RRP12 SSR4 U2AF2

Column: mmc3.xlsx-RPE_cellular_component-Unnamed_1957
Genes (8): BAX DYNC1LI2 IQGAP2 RPL13 SCRIB SLC25A10 TCP1 VPS54

Column: mmc3.xlsx-RPE_cellular_component-Unnamed_1958
Genes (8): CHD4 GLS GLUL LAMC1 PCYOX1L RAVER1 RPL18 UBXN4

Column: mmc3.xlsx-RPE_cellular_component-Unnamed_1959
Genes (8): CAVIN1 CNTN1 CYP27A1 EEF2 GGCT GYS1 LNPK WDR24

Column: mmc3.xlsx-RPE_cellular_component-Unnamed_1960
Genes (8): ANK2 CAB39 EGFR FUBP3 LIN7A MMP14 RAB5A ZFPL1

Column: mmc3.xlsx-RPE_cellular_component-Unnamed_1961
Genes (8): AGL ATP6V1A CCT6A COX5B CPM KRT17 SFPQ TUBB6

Column: mmc3.xlsx-RPE_cellular_component-Unnamed_1962
Genes (8): ALDH1L1 DNM1L ERGIC3 GPD2 MRPS9 NCSTN NONO SHMT1

Column: mmc3.xlsx-RPE_cellular_component-Unnamed_1963
Genes (7): ALDH1L2 ATP6V1B2 CAPN2 CISD2 FXR1 KRT8 RAP2B

Column: mmc3.xlsx-RPE_cellular_component-Unnamed_1964
Genes (8): AP1B1 CCNA2 CLTB CYBRD1 ERLIN2 IGF2BP3 NUP35 RNASEK

Column: mmc3.xlsx-RPE_cellular_component-Unnamed_1965
Genes (8): ACO1 FASTKD4 HNRNPC IWS1 NDUFB9 NDUFS6 PRMT5 RAD23B

Column: mmc3.xlsx-RPE_cellular_component-Unnamed_1966
Genes (8): BASP1 DPYSL2 GNPDA2 IQGAP2 NUMB PLIN2 SRSF1 TMCC2

Column: mmc3.xlsx-RPE_cellular_component-Unnamed_1967
Genes (8): GLUD1 HCFC1 ITGA7 PCYOX1L POGLUT1 SYNE2 UGDH UGGT1

Column: mmc3.xlsx-RPE_cellular_component-Unnamed_1968
Genes (8): BANF1 GGCT LIN7C NUDC RNPEP STRA6 TES TMOD1

Column: mmc3.xlsx-RPE_cellular_component-Unnamed_1969
Genes (8): COX4I1 DAB2IP EGFR HSD17B12 IGFBP7 RCN2 SART1 ZC3HC1

Column: mmc3.xlsx-RPE_cellular_component-Unnamed_1970
Genes (8): ANKFY1 CCT3 CCT6A DIPK2A FAM8A1 HNRNPAB PSMC5 SSRP1

Column: mmc3.xlsx-RPE_cellular_component-Unnamed_1971
Genes (8): AASDHPPT GTF2I NONO NUP93 PKM STT3B SULF1 WTAP

Column: mmc3.xlsx-RPE_cellular_component-Unnamed_1972
Genes (8): ABI2 ATP6V1B2 CCAR2 MTA2 PRPF8 SDCBP TUBB3 WDR5

Column: mmc3.xlsx-RPE_cellular_component-Unnamed_1973
Genes (8): DDX23 ERLIN2 FADS3 FARSA PTPRM SLMAP SQOR STIP1

Column: mmc3.xlsx-RPE_cellular_component-Unnamed_1974
Genes (8): ADH5 EDC4 EI24 KRT2 NDUFB9 NPEPPS SEC22B THBS1

Column: mmc3.xlsx-RPE_cellular_component-Unnamed_1975
Genes (8): AP2A1 BDH2 CSRP2 CTNNAL1 MYL9 NDUFAF1 PLIN2 RPL26

Column: mmc3.xlsx-RPE_cellular_component-Unnamed_1976
Genes (8): ADAM10 APEH GLUD1 MYOF PDCD4 RPL4 SLC16A3 TALDO1

Column: mmc3.xlsx-RPE_cellular_component-Unnamed_1977
Genes (8): DDX42 GPM6A LIN7C MAD2L1 PITPNB RBM14 RTCA XRCC6

Column: mmc3.xlsx-RPE_cellular_component-Unnamed_1978
Genes (8): ANXA5 CCT5 CTBP2 NUP214 PREB PXMP2 RPL27 SSRP1

Column: mmc3.xlsx-RPE_cellular_component-Unnamed_1979
Genes (8): AASDHPPT ABCE1 ATP6V1H CSPG4 DLAT GALK1 LLGL1 LRPPRC

Column: mmc3.xlsx-RPE_cellular_component-Unnamed_1980
Genes (8): ACAD9 ANK3 ARL3 EDIL3 GTF3C2 IMPDH2 LSM4 MTA2

Column: mmc3.xlsx-RPE_cellular_component-Unnamed_1981
Genes (8): CMBL CRMP1 EI24 MYO1C PPIG SHANK2 SLC2A13 USP39

Column: mmc3.xlsx-RPE_cellular_component-Unnamed_1982
Genes (8): DSC2 DTNA HNRNPD MYL9 NDUFS4 P2RX4 TACC1 WBP11

Column: mmc3.xlsx-RPE_cellular_component-Unnamed_1983
Genes (8): AHNAK2 LYZ MYH14 NDUFC2 PDCD4 PRKDC SLC25A22 TCERG1

Column: mmc3.xlsx-RPE_cellular_component-Unnamed_1984
Genes (8): ACAD8 CCT5 KHDRBS1 LIPG NPM1 RPLP2 SLC35E1 TFRC

Column: mmc3.xlsx-RPE_cellular_component-Unnamed_1985
Genes (8): CUX1 DAGLB DLAT HBA1 NUP62 PDS5B PEBP1 VPS26B

Column: mmc3.xlsx-RPE_cellular_component-Unnamed_1986
Genes (8): ANK3 CD46 FARP1 LMNB1 MSN NDUFV1 QDPR TRA2A

Column: mmc3.xlsx-RPE_cellular_component-Unnamed_1987
Genes (8): ATP2B2 CGNL1 DNAJC3 FABP5 GLYR1 NUP133 SLC2A13 TSFM

Column: mmc3.xlsx-RPE_cellular_component-Unnamed_1988
Genes (8): AGPAT4 COL1A2 DSC2 ITM2C RAB5B RER1 SLC25A4 UBE2K

Column: mmc3.xlsx-RPE_cellular_component-Unnamed_1989
Genes (8): GATAD2A NDUFC2 PAK2 PDIA5 PSMA6 RAD21 SLC37A4 TJP1

Column: mmc3.xlsx-RPE_cellular_component-Unnamed_1990
Genes (8): ABCB8 ACAD8 ARFGAP1 HSPB8 MAN2A1 MYH10 SMC1A STIM1

Column: mmc3.xlsx-RPE_cellular_component-Unnamed_1991
Genes (8): ALDH5A1 COL4A2 MARCKS PLEC PPM1B TMEM65 VPS13C VPS26B

Column: mmc3.xlsx-RPE_cellular_component-Unnamed_1992
Genes (8): ALDH1A1 IPO5 LONP1 MTHFD1L NIPBL QDPR TOLLIP ZYX

Column: mmc3.xlsx-RPE_cellular_component-Unnamed_1993
Genes (8): CGNL1 COL14A1 CRAT DSG2 GPD1L MYO1D RAB18 UBE2Z

Column: mmc3.xlsx-RPE_cellular_component-Unnamed_1994
Genes (8): CLU CYP1B1 GJA1 MATR3 PPP2R1A SLC25A4 THOC1 WDFY2

Column: mmc3.xlsx-RPE_cellular_component-Unnamed_1995
Genes (8): CFL2 COL12A1 PLOD2 PPP1R9B PRPF3 TJP1 TOP1 USP14

Column: mmc3.xlsx-RPE_cellular_component-Unnamed_1996
Genes (8): FARSB GNAZ LASP1 MTOR NUBP1 POGLUT3 SEC61A2 SLC7A5

Column: mmc3.xlsx-RPE_cellular_component-Unnamed_1997
Genes (8): AIFM2 EXOSC4 HNRNPM HNRNPU HPRT1 HSPB8 MACF1 PALS1

Column: mmc3.xlsx-RPE_cellular_component-Unnamed_1998
Genes (8): AARS1 CPSF2 CSTF3 EHD1 MAGT1 MAT2B PPM1B RANBP2

Column: mmc3.xlsx-RPE_cellular_component-Unnamed_1999
Genes (8): AHCYL2 CLTC FBN1 JAM3 MT-ND1 NIPBL TRAPPC8 VAC14

Column: mmc3.xlsx-RPE_cellular_component-Unnamed_2000
Genes (7): CNDP2 GPD1L IKBIP LPCAT1 PDGFRB SMC3 TLN1

Column: mmc3.xlsx-RPE_cellular_component-Unnamed_2001
Genes (8): DDAH1 GJA1 IPO9 NDUFB8 NUP98 PFDN1 SH3GLB1 SRSF7

Column: mmc3.xlsx-RPE_cellular_component-Unnamed_2002
Genes (8): CKB DCTN1 HACD3 HNRNPA0 NCAM1 PLOD2 PTPMT1 THY1

Column: mmc3.xlsx-RPE_cellular_component-Unnamed_2003
Genes (8): CCT2 DVL3 HYOU1 LOXL1 MT-ND4 NUBP1 PPP1CA UCHL1

Column: mmc3.xlsx-RPE_cellular_component-Unnamed_2004
Genes (8): FAF2 HNRNPU IDH3A ILF2 IQSEC1 OLA1 SRRM1 UBE2N

Column: mmc3.xlsx-RPE_cellular_component-Unnamed_2005
Genes (8): BAIAP2 CTR9 EIF4A2 PDLIM3 PDLIM5 PPIB RANBP2 RBM25

Column: mmc3.xlsx-RPE_cellular_component-Unnamed_2006
Genes (8): CTNNBL1 CUL1 CXADR LTBP2 RCC1L TRAPPC8 TSC22D4 USP9X

Column: mmc3.xlsx-RPE_cellular_component-Unnamed_2007
Genes (8): APP BIN1 CRISPLD1 DHRS3 LPCAT1 NUDT21 PPM1A QKI

Column: mmc3.xlsx-RPE_cellular_component-Unnamed_2008
Genes (8): ACSS1 DDAH1 FDFT1 GPRC5B NDUFV2 NOS1AP RAB6B TRAM1

Column: mmc3.xlsx-RPE_cellular_component-Unnamed_2009
Genes (8): BGN CA2 CRK MYEF2 PLP1 SLC26A11 THY1 TMED2

Column: mmc3.xlsx-RPE_cellular_component-Unnamed_2010
Genes (8): ADSS2 MAN2B2 PRODH SCPEP1 SETD3 SNRNP200 TUBA1A UCHL1

Column: mmc3.xlsx-RPE_cellular_component-Unnamed_2011
Genes (8): AP2A2 CYC1 ELOB GALNT2 LONP2 OLA1 SNX12 UBXN6

Column: mmc3.xlsx-RPE_cellular_component-Unnamed_2012
Genes (8): AKR1B1 ALG9 COTL1 FKBP10 GLOD4 PARP1 PDLIM3 SRPRA

Column: mmc3.xlsx-RPE_cellular_component-Unnamed_2013
Genes (8): CPNE1 CXADR IARS2 LPP MLYCD NUP205 PAWR SLC25A23

Column: mmc3.xlsx-RPE_cellular_component-Unnamed_2014
Genes (8): APP FOXK1 NDUFA7 NENF PCSK6 SLC12A2 SSR4 VBP1

Column: mmc3.xlsx-RPE_cellular_component-Unnamed_2015
Genes (8): AP2B1 GNAQ KRT7 PRDX2 RAB6B SLC27A6 SLC30A1 TCP1

Column: mmc3.xlsx-RPE_cellular_component-Unnamed_2016
Genes (8): ACAT2 ADK CA2 GLS GNAO1 HPCAL1 KRT16 NDUFA12

Column: mmc3.xlsx-RPE_cellular_component-Unnamed_2017
Genes (8): CCT8 ECI1 FUBP3 MAN2B2 NDUFB1 NUCKS1 PACSIN1 RBM42

Column: mmc3.xlsx-RPE_cellular_component-Unnamed_2018
Genes (8): CYB5R1 LONP2 RAB2A SCAF4 SEMA3B SRRM2 TMED9 TUBB6

Column: mmc3.xlsx-RPE_cellular_component-Unnamed_2019
Genes (8): AKR1B1 CSRP1 DDB1 PRDX1 RAB11FIP1 SERPINB6 SF3B2 ZDHHC5

Column: mmc3.xlsx-RPE_cellular_component-Unnamed_2020
Genes (8): CDC73 EPPK1 HNRNPUL2 MAP2K2 NOMO1 NUP205 RFLNB SHMT1

Column: mmc3.xlsx-RPE_cellular_component-Unnamed_2021
Genes (8): CERS1 CSE1L EPHB3 PDPR POLR2G RAP2B TPR VBP1

Column: mmc3.xlsx-RPE_cellular_component-Unnamed_2022
Genes (7): ALDH1A3 APPL1 GNAQ LTBP3 MAPK3 SUPT6H UTRN

Column: mmc3.xlsx-RPE_cellular_component-Unnamed_2023
Genes (7): ABCA7 ADK CYBRD1 DHX9 KPNB1 MYRIP PTP4A3

Column: mmc3.xlsx-RPE_cellular_component-Unnamed_2024
Genes (7): CCT8 CNN2 PRMT5 SCRN2 SYNGR1 TRAPPC1 VTA1

Column: mmc3.xlsx-RPE_cellular_component-Unnamed_2025
Genes (7): ADSS1 AMFR BASP1 CACYBP CAPZA1 HSPA4 SCAF4

Column: mmc3.xlsx-RPE_cellular_component-Unnamed_2026
Genes (7): CCN2 CTBP1 CYP2U1 SYP TMED10 UGDH ZDHHC5

Column: mmc3.xlsx-RPE_cellular_component-Unnamed_2027
Genes (7): DDX18 NDUFS2 NUDC PDPR PDS5A PIP PLPBP

Column: mmc3.xlsx-RPE_cellular_component-Unnamed_2028
Genes (7): APPL1 HSD17B14 INSR MTA1 PDXK PFDN2 RCN2

Column: mmc3.xlsx-RPE_cellular_component-Unnamed_2029
Genes (7): CSTB DIPK2A FMNL2 IGSF8 SHMT2 TWF2 TYR

Column: mmc3.xlsx-RPE_cellular_component-Unnamed_2030
Genes (7): BRD4 BSG HDGF KPNB1 PKM TMEM43 VMA12

Column: mmc3.xlsx-RPE_cellular_component-Unnamed_2031
Genes (7): ALG12 DBN1 ELMO2 HACL2 HINT1 PTPRK TUBB3

Column: mmc3.xlsx-RPE_cellular_component-Unnamed_2032
Genes (7): AMFR AZGP1 NAXE NEXN NPEPPS PPP1R12C RAC3

Column: mmc3.xlsx-RPE_cellular_component-Unnamed_2033
Genes (7): AP2M1 ATP2B3 CTBP1 CTNNAL1 PARVA PBXIP1 THOP1

Column: mmc3.xlsx-RPE_cellular_component-Unnamed_2034
Genes (7): ARID1A BAX DCPS FASN HSP90AA1 PIP PMVK

Column: mmc3.xlsx-RPE_cellular_component-Unnamed_2035
Genes (7): ADAR PDXK RAVER1 SIAE SRP9 TALDO1 TTC7B

Column: mmc3.xlsx-RPE_cellular_component-Unnamed_2036
Genes (7): CSTB ECHS1 HIP1 PITPNB SPCS2 STX8 WDR24

Column: mmc3.xlsx-RPE_cellular_component-Unnamed_2037
Genes (7): GLRX3 GNB2 NME1 PXMP2 SNRNP40 VMA12 ZFPL1

Column: mmc3.xlsx-RPE_cellular_component-Unnamed_2038
Genes (7): AGL DBN1 FNBP4 GATAD2B LLGL1 PRKCB ZFYVE16

Column: mmc3.xlsx-RPE_cellular_component-Unnamed_2039
Genes (7): AZGP1 CEBPB EPB41L1 IMPDH2 NCSTN NDUFS3 S100A13

Column: mmc3.xlsx-RPE_cellular_component-Unnamed_2040
Genes (7): AP2M1 CAPG CAPN2 CRMP1 HDHD5 PCBP1 S100A6

Column: mmc3.xlsx-RPE_cellular_component-Unnamed_2041
Genes (7): BAX GTF3C3 NUP35 NXN S100A7 SF3B3 TACC1

Column: mmc3.xlsx-RPE_cellular_component-Unnamed_2042
Genes (7): BRD3 CDH3 IWS1 RAVER1 S100A9 SARNP SLC25A22

Column: mmc3.xlsx-RPE_cellular_component-Unnamed_2043
Genes (7): ALCAM FLG GNPDA2 GPC1 RPLP2 SEC62 WDR24

Column: mmc3.xlsx-RPE_cellular_component-Unnamed_2044
Genes (7): HBA1 ISYNA1 POGLUT1 S100A10 TUBB4A YWHAG ZFPL1

Column: mmc3.xlsx-RPE_cellular_component-Unnamed_2045
Genes (7): AGL LHPP NDUFV1 NID1 RNPEP RTN4 TBCA

Column: mmc3.xlsx-RPE_cellular_component-Unnamed_2046
Genes (7): GDPD5 GLYR1 IGFBP7 NCSTN SNX27 UQCRFS1 YWHAE

Column: mmc3.xlsx-RPE_cellular_component-Unnamed_2047
Genes (7): BUB3 CCT3 CUL3 HAAO ITM2C PSMF1 RAB33B

Column: mmc3.xlsx-RPE_cellular_component-Unnamed_2048
Genes (7): CAPN2 CSTA PDIA5 PPIH SEC63 SNTB2 STT3B

Column: mmc3.xlsx-RPE_cellular_component-Unnamed_2049
Genes (7): ABI2 ASPSCR1 FRZB MTDH RBBP5 RTN4IP1 SMC1A

Column: mmc3.xlsx-RPE_cellular_component-Unnamed_2050
Genes (7): AGA CDC42EP4 NUDT16L1 NUP35 PLEC SLMAP TARS2

Column: mmc3.xlsx-RPE_cellular_component-Unnamed_2051
Genes (7): ADH5 CNTNAP1 CTNND2 IWS1 RPRD2 SGCD SMARCE1

Column: mmc3.xlsx-RPE_cellular_component-Unnamed_2052
Genes (7): BDH2 GNPDA2 NUDT4 PRPF31 PSMD3 RAMAC TIAL1

Column: mmc3.xlsx-RPE_cellular_component-Unnamed_2053
Genes (7): APEH ATP6V0A1 PDHB POGLUT1 PREP UBA1 ZYX

Column: mmc3.xlsx-RPE_cellular_component-Unnamed_2054
Genes (7): CAD EPB41L2 MAD2L1 MYO1D RNPEP SV2A TBL2

Column: mmc3.xlsx-RPE_cellular_component-Unnamed_2055
Genes (7): ANXA5 IGFBP7 PPP2R1A RAB10 RPTOR UFL1 UGP2

Column: mmc3.xlsx-RPE_cellular_component-Unnamed_2056
Genes (7): ABCE1 ADD1 CCT3 COL12A1 PEX11B TUBB U2AF2

Column: mmc3.xlsx-RPE_cellular_component-Unnamed_2057
Genes (7): ATAD1 BCAS2 EDIL3 LASP1 RPL13 STT3B TMEM175

Column: mmc3.xlsx-RPE_cellular_component-Unnamed_2058
Genes (7): ABI2 CAV1 CMBL DKC1 GLUL HNRNPM NUP54

Column: mmc3.xlsx-RPE_cellular_component-Unnamed_2059
Genes (6): EEF2 NDUFS4 SLMAP SRR WDR33 WNT2B

Column: mmc3.xlsx-RPE_cellular_component-Unnamed_2060
Genes (7): CAMK2D LZTFL1 MAT2B ME1 MMP14 SCARB2 TCERG1

Column: mmc3.xlsx-RPE_cellular_component-Unnamed_2061
Genes (7): ACSL4 ADH5 ANXA3 FBN1 GPD2 GSTO1 MAP1B

Column: mmc3.xlsx-RPE_cellular_component-Unnamed_2062
Genes (6): ATP5PB BDH2 CNDP2 NPM1 RPL7 SLC12A7

Column: mmc3.xlsx-RPE_cellular_component-Unnamed_2063
Genes (7): APEH ATP6AP1 CLTB DAGLB RAP1GDS1 SDHA SRSF7

Column: mmc3.xlsx-RPE_cellular_component-Unnamed_2064
Genes (7): ACO1 GANAB GRPEL1 MAD2L1 PTPMT1 RBM15 TRA2A

Column: mmc3.xlsx-RPE_cellular_component-Unnamed_2065
Genes (7): ANXA5 DNASE1L1 DPYSL2 FABP5 MGLL PPL PPP1CA

Column: mmc3.xlsx-RPE_cellular_component-Unnamed_2066
Genes (7): ABCE1 COL1A2 FLNA HCFC1 MAOA SRRM1 ZFR

Column: mmc3.xlsx-RPE_cellular_component-Unnamed_2067
Genes (7): ABCB6 CMBL COX7A2 EFEMP2 GYG1 KDM3B RAD21

Column: mmc3.xlsx-RPE_cellular_component-Unnamed_2068
Genes (7): ABCB8 BANF1 COL11A1 NDUFS4 OSTF1 SMCHD1 VDAC1

Column: mmc3.xlsx-RPE_cellular_component-Unnamed_2069
Genes (7): CUL1 PRKAR2A PTPN11 SART1 SLC30A7 TCERG1 TMEM65

Column: mmc3.xlsx-RPE_cellular_component-Unnamed_2070
Genes (7): ABCD3 ALDH1A1 CLCN2 LMNB2 MAP1B PSMC5 PTN

Column: mmc3.xlsx-RPE_cellular_component-Unnamed_2071
Genes (7): COL14A1 MCCC1 NPM1 NSDHL NUP93 PPM1A TUBB4B

Column: mmc3.xlsx-RPE_cellular_component-Unnamed_2072
Genes (7): CCAR2 CPT1A DAGLB HNRNPA1 NDUFV2 TMED5 WDFY2

Column: mmc3.xlsx-RPE_cellular_component-Unnamed_2073
Genes (7): BGN CFL2 DDX23 GBP1 PALM TCIRG1 TRA2A

Column: mmc3.xlsx-RPE_cellular_component-Unnamed_2074
Genes (7): FABP5 GOT1 KRT2 SEC61A2 SETD3 SRI SUMF2

Column: mmc3.xlsx-RPE_cellular_component-Unnamed_2075
Genes (7): AP2A2 COL1A2 CSRP2 EIF4H HPRT1 LMBRD1 PRDX6

Column: mmc3.xlsx-RPE_cellular_component-Unnamed_2076
Genes (7): CPSF2 CTBS HNRNPH3 NCCRP1 RAD21 RPL4 SRPRA

Column: mmc3.xlsx-RPE_cellular_component-Unnamed_2077
Genes (7): ABCB8 CCAR1 FUBP1 JAM3 NUP43 PAWR RBM14

Column: mmc3.xlsx-RPE_cellular_component-Unnamed_2078
Genes (7): ACADM CTBP2 FOXK1 IKBIP PIK3C2A SNRPD2 TMEM65

Column: mmc3.xlsx-RPE_cellular_component-Unnamed_2079
Genes (7): ALDH1A1 CSPG4 NDUFB8 PSMA7 PYCR2 RBM10 SFRP5

Column: mmc3.xlsx-RPE_cellular_component-Unnamed_2080
Genes (7): ACAD9 CKB COL14A1 GNAS KRT7 KRT77 PRPF6

Column: mmc3.xlsx-RPE_cellular_component-Unnamed_2081
Genes (7): CCT2 H1-10 PPM1G SMARCA1 TIMP3 USP39 WDFY2

Column: mmc3.xlsx-RPE_cellular_component-Unnamed_2082
Genes (7): CFL2 H1-5 HNRNPD IDH3A NDUFA9 PLD1 PLPP3

Column: mmc3.xlsx-RPE_cellular_component-Unnamed_2083
Genes (7): CPSF6 DHCR24 FERMT2 NDUFA12 PPIB PRKDC SEC61A2

Column: mmc3.xlsx-RPE_cellular_component-Unnamed_2084
Genes (7): CDC5L GNAI1 HPRT1 NDUFB1 PFAS TMPO TSC22D4

Column: mmc3.xlsx-RPE_cellular_component-Unnamed_2085
Genes (7): COA7 CPSF2 EPB41L3 KHDRBS1 NUDT21 SMARCC2 TMED9

Column: mmc3.xlsx-RPE_cellular_component-Unnamed_2086
Genes (7): GPRC5B HSP90AB1 JAM3 MYG1 PDS5B RAB11FIP1 YIF1B

Column: mmc3.xlsx-RPE_cellular_component-Unnamed_2087
Genes (7): CD46 CRK DPP7 IKBIP RFLNB RHOF SERPINB4

Column: mmc3.xlsx-RPE_cellular_component-Unnamed_2088
Genes (7): DPM1 GCN1 L2HGDH MCCC2 NDUFB8 PTP4A3 TSFM

Column: mmc3.xlsx-RPE_cellular_component-Unnamed_2089
Genes (7): AGPAT2 AGPAT4 CKB DPYSL3 SLC27A2 SYNGR1 TUBA1A

Column: mmc3.xlsx-RPE_cellular_component-Unnamed_2090
Genes (7): CCT2 CYP2U1 PAK2 PMPCA PPA2 SRP14 UBXN6

Column: mmc3.xlsx-RPE_cellular_component-Unnamed_2091
Genes (7): ARFGAP1 EPS15 GLOD4 IDH3A MTA1 PRELP TSPAN3

Column: mmc3.xlsx-RPE_cellular_component-Unnamed_2092
Genes (7): ALDH5A1 COL5A1 IGF1R PPIB PSPC1 SHMT2 SLC25A23

Column: mmc3.xlsx-RPE_cellular_component-Unnamed_2093
Genes (7): ABCA2 BSG NDUFA7 RLBP1 SARDH TOLLIP TSC22D4

Column: mmc3.xlsx-RPE_cellular_component-Unnamed_2094
Genes (7): ALG12 CMPK1 CTNNB1 MBLAC2 MFGE8 NUDT21 PRDX2

Column: mmc3.xlsx-RPE_cellular_component-Unnamed_2095
Genes (7): ARFGEF2 CRAT GPRC5B H1-0 IQGAP1 KRT16 NEXN

Column: mmc3.xlsx-RPE_cellular_component-Unnamed_2096
Genes (7): ARID1B CLU CRK ECI1 PARVA SURF4 UQCRC2

Column: mmc3.xlsx-RPE_cellular_component-Unnamed_2097
Genes (7): GCN1 GTF3C5 HSP90AA1 NDUFB10 PRPF3 PTMA SRRM2

Column: mmc3.xlsx-RPE_cellular_component-Unnamed_2098
Genes (7): DDB1 GALNT1 GHITM POGLUT3 SF3B1 TPM4 TUBA1A

Column: mmc3.xlsx-RPE_cellular_component-Unnamed_2099
Genes (7): CBX3 EPB41 EXOSC4 GTF3C4 HNRNPUL2 NPC1 UBXN6

Column: mmc3.xlsx-RPE_cellular_component-Unnamed_2100
Genes (7): ARHGDIA CPSF7 CSTF3 DHX15 EXOSC2 GLOD4 POLR2G

Column: mmc3.xlsx-RPE_cellular_component-Unnamed_2101
Genes (7): AHCYL2 EIF4A3 HIP1 LTBP3 POLR1C SLC25A23 SLC35F6

Column: mmc3.xlsx-RPE_cellular_component-Unnamed_2102
Genes (7): ASS1 FIP1L1 FN3KRP MYRIP NDUFA7 PFKM TLN1

Column: mmc3.xlsx-RPE_cellular_component-Unnamed_2103
Genes (7): ALDH3A2 CBX8 NUP98 PRDX2 RBBP9 SH3GLB2 TRAPPC1

Column: mmc3.xlsx-RPE_cellular_component-Unnamed_2104
Genes (7): HNRNPA0 HSPA4 KRT16 NME1 RPL21 TCEAL3 TXNL4A

Column: mmc3.xlsx-RPE_cellular_component-Unnamed_2105
Genes (7): ANXA2 DVL3 ECI1 PFKL SET TMED10 ZFYVE16

Column: mmc3.xlsx-RPE_cellular_component-Unnamed_2106
Genes (7): BCKDHA EPB41L1 GPX4 PDS5A SPTAN1 SRRM2 UBE2N

Column: mmc3.xlsx-RPE_cellular_component-Unnamed_2107
Genes (7): ARMCX1 DDB1 EMP3 HDHD5 INSR MAGI2 SCD5

Column: mmc3.xlsx-RPE_cellular_component-Unnamed_2108
Genes (7): BAIAP2 CNPY3 DCLK2 ETFB HNRNPUL2 NXN SAE1

Column: mmc3.xlsx-RPE_cellular_component-Unnamed_2109
Genes (7): BCAM NDUFV3 POLR2G SARNP TWF2 USP9X YWHAB

Column: mmc3.xlsx-RPE_cellular_component-Unnamed_2110
Genes (7): ABR ANXA7 BIN1 MYRIP SEC62 TAP1 TIMM44

Column: mmc3.xlsx-RPE_cellular_component-Unnamed_2111
Genes (7): ACSS1 CRKL NDUFS5 PSMB6 RTN4 TMEM43 TRAPPC1

Column: mmc3.xlsx-RPE_cellular_component-Unnamed_2112
Genes (7): ANXA6 CSTF2 GDPD5 HINT1 HSPA4 MYEF2 PRDM16

Column: mmc3.xlsx-RPE_cellular_component-Unnamed_2113
Genes (7): AK5 PSMF1 RAC3 SF3A3 SH3BGRL3 SNRNP200 TMED10

Column: mmc3.xlsx-RPE_cellular_component-Unnamed_2114
Genes (7): ADPRS CELSR2 CYC1 HNRNPA2B1 MAT2A SNTB2 THOP1

Column: mmc3.xlsx-RPE_cellular_component-Unnamed_2115
Genes (7): FASN FKBP10 FN1 MOCS1 MTDH PDS5A SF3B4

Column: mmc3.xlsx-RPE_cellular_component-Unnamed_2116
Genes (7): CDC42EP4 CPNE1 INSR MACROH2A2 PIP4K2C S100A11 SRP9

Column: mmc3.xlsx-RPE_cellular_component-Unnamed_2117
Genes (7): ACP1 DCLK2 GPAA1 SGCD SSR4 STX8 STXBP1

Column: mmc3.xlsx-RPE_cellular_component-Unnamed_2118
Genes (7): C1orf35 GNB2 NIBAN2 NUDT4 TCP1 TWF2 WARS1

Column: mmc3.xlsx-RPE_cellular_component-Unnamed_2119
Genes (7): ABR GLO1 GLS PRKCB RHOB SYT17 UBA1

Column: mmc3.xlsx-RPE_cellular_component-Unnamed_2120
Genes (7): AGK ATP6V1C2 CEBPB EPB41L2 FUBP3 TMEM43 YARS1

Column: mmc3.xlsx-RPE_cellular_component-Unnamed_2121
Genes (7): COL18A1 GALM HDAC1 HINT1 PCBP1 TUBB6 UGP2

Column: mmc3.xlsx-RPE_cellular_component-Unnamed_2122
Genes (7): DHCR7 RAC3 SCAI SF3B2 SF3B3 TUBB VPS54

Column: mmc3.xlsx-RPE_cellular_component-Unnamed_2123
Genes (7): ATAD1 BRD3 RALB SHMT1 SRC TBCD THOP1

Column: mmc3.xlsx-RPE_cellular_component-Unnamed_2124
Genes (7): ALCAM CAV1 FASN PEF1 RAP2B SORBS2 UBXN4

Column: mmc3.xlsx-RPE_cellular_component-Unnamed_2125
Genes (7): CAMK2D LNPK PLEKHA7 SRP9 SRSF3 SUPT6H YWHAG

Column: mmc3.xlsx-RPE_cellular_component-Unnamed_2126
Genes (7): ACSL4 CYBRD1 RAB5A REEP3 SLC17A5 STX8 TBCA

Column: mmc3.xlsx-RPE_cellular_component-Unnamed_2127
Genes (7): GNB2 NDUFA8 PDLIM7 PRMT5 RABL3 RPL7 UQCRFS1

Column: mmc3.xlsx-RPE_cellular_component-Unnamed_2128
Genes (7): ATP6V1A BASP1 PLS3 PRKCB RAB33B RAP1GDS1 SRSF4

Column: mmc3.xlsx-RPE_cellular_component-Unnamed_2129
Genes (7): ADD3 ALDH1L1 CEBPB GANAB PPIH RCC1 UGDH

Column: mmc3.xlsx-RPE_cellular_component-Unnamed_2130
Genes (7): ASPSCR1 CISD2 FDPS NUDC PCBP1 PPL RAB14

Column: mmc3.xlsx-RPE_cellular_component-Unnamed_2131
Genes (7): CCNA2 CISD1 HNRNPH1 MAOA NUDT16L1 RCN2 SF3B3

Column: mmc3.xlsx-RPE_cellular_component-Unnamed_2132
Genes (7): BRD3 CTNND2 DES DIPK2A GYG1 HVCN1 NDUFS6

Column: mmc3.xlsx-RPE_cellular_component-Unnamed_2133
Genes (7): ATP6V1G1 GOLGA4 IQGAP2 OSTF1 PKM RAMAC YWHAG

Column: mmc3.xlsx-RPE_cellular_component-Unnamed_2134
Genes (7): ASH2L CACNA2D1 PCYOX1L PDHB ROMO1 TBCA TUBB3

Column: mmc3.xlsx-RPE_cellular_component-Unnamed_2135
Genes (7): GGCT IGF2R NFS1 NPEPPS PTPN11 TBL2 UQCRFS1

Column: mmc3.xlsx-RPE_cellular_component-Unnamed_2136
Genes (7): ARID1A EGFR OGDHL PTN RAB33B RPTOR SCRIB

Column: mmc3.xlsx-RPE_cellular_component-Unnamed_2137
Genes (7): CCT6A CHD4 PPIH PRPF4 TALDO1 TUBB4B U2AF2

Column: mmc3.xlsx-RPE_cellular_component-Unnamed_2138
Genes (7): ASPSCR1 CAVIN1 CLIC4 HNRNPA1 NONO PITPNB RPL13

Column: mmc3.xlsx-RPE_cellular_component-Unnamed_2139
Genes (7): ATP6V1B2 DCTD GLUL HMGCL NUDT16L1 PALM PXMP2

Column: mmc3.xlsx-RPE_cellular_component-Unnamed_2140
Genes (7): ANK2 CTNND2 EEF2 ERLIN2 HNRNPR LLGL1 SUMF2

Column: mmc3.xlsx-RPE_cellular_component-Unnamed_2141
Genes (7): DYNLRB1 EPHB2 IMPDH2 MMP14 NDUFB9 PRDX6 RAMAC

Column: mmc3.xlsx-RPE_cellular_component-Unnamed_2142
Genes (7): CRMP1 KRT17 NUP43 PDHB PLIN2 RING1 SFPQ

Column: mmc3.xlsx-RPE_cellular_component-Unnamed_2143
Genes (7): GFPT1 GLUD1 GPD2 HSPG2 SNRPD2 TACC1 TBL2

Column: mmc3.xlsx-RPE_cellular_component-Unnamed_2144
Genes (6): ERGIC3 LIN7C PYCR2 RPTOR SLC25A22 TAP2

Column: mmc3.xlsx-RPE_cellular_component-Unnamed_2145
Genes (7): CLTB FXR1 HSD17B12 KRT77 NCBP1 RPLP2 U2AF2

Column: mmc3.xlsx-RPE_cellular_component-Unnamed_2146
Genes (7): ACO1 AP1B1 HBA1 MRTO4 PPM1G RPL13 SSRP1

Column: mmc3.xlsx-RPE_cellular_component-Unnamed_2147
Genes (7): AASDHPPT DPYSL2 FBP2 GLUL NDUFV1 PLD1 RAD23B

Column: mmc3.xlsx-RPE_cellular_component-Unnamed_2148
Genes (7): EEF2 FERMT2 GLYR1 HCFC1 MTA2 PADI2 TMCC2

Column: mmc3.xlsx-RPE_cellular_component-Unnamed_2149
Genes (7): EFEMP2 FADS3 GNAI1 ITM2C MMP14 SDHB SYNE2

Column: mmc3.xlsx-RPE_cellular_component-Unnamed_2150
Genes (7): BANF1 CLIC1 EI24 EPB41L3 PDIA5 PODN TES

Column: mmc3.xlsx-RPE_cellular_component-Unnamed_2151
Genes (7): DDAH2 KRT17 MYL9 SART1 SMC1A TPM1 YIF1B

Column: mmc3.xlsx-RPE_cellular_component-Unnamed_2152
Genes (7): COL4A1 GPD2 HNRNPAB MCCC2 PDCD4 PLEC PSMC5

Column: mmc3.xlsx-RPE_cellular_component-Unnamed_2153
Genes (7): DPYSL3 GMPPB GPM6A NUP93 POGLUT2 SMARCE1 WTAP

Column: mmc3.xlsx-RPE_cellular_component-Unnamed_2154
Genes (6): CCAR2 CCT5 HLA-C PPA2 PRPF31 STIP1

Column: mmc3.xlsx-RPE_cellular_component-Unnamed_2155
Genes (7): CLTB DDX23 DLAT EDC4 HNRNPK PRELP ZYX

Column: mmc3.xlsx-RPE_cellular_component-Unnamed_2156
Genes (7): ACO1 ANK3 AP2A1 CLYBL KRT2 MYO1D PSPC1

Column: mmc3.xlsx-RPE_cellular_component-Unnamed_2157
Genes (7): ABCA2 CSRP2 DPYSL2 NAE1 PPP2R1A SLC2A13 TM9SF2

Column: mmc3.xlsx-RPE_cellular_component-Unnamed_2158
Genes (7): COL12A1 CTNNB1 DHX16 DSC2 HCFC1 KIRREL1 RPL4

Column: mmc3.xlsx-RPE_cellular_component-Unnamed_2159
Genes (7): BANF1 H1-0 HNRNPM MYOF NDUFC2 PPP1R10 RBM14

Column: mmc3.xlsx-RPE_cellular_component-Unnamed_2160
Genes (7): ACAD8 ARID1B CTBP2 GNL1 SART1 WDR33 XRCC6

Column: mmc3.xlsx-RPE_cellular_component-Unnamed_2161
Genes (7): ANXA1 CSPG4 MAT2B NUP214 PSMC5 PTMA VPS26B

Column: mmc3.xlsx-RPE_cellular_component-Unnamed_2162
Genes (7): ACAD9 ATP6V1H EXOSC10 FBN1 NUP93 QDPR TPM4

Column: mmc3.xlsx-RPE_cellular_component-Unnamed_2163
Genes (7): CCAR2 CGNL1 CNDP2 EPB41 MYO1C USP39 XRN2

Column: mmc3.xlsx-RPE_cellular_component-Unnamed_2164
Genes (7): CPSF7 DDX23 HNRNPD NMNAT1 P2RX4 SLC25A4 SRSF7

Column: mmc3.xlsx-RPE_cellular_component-Unnamed_2165
Genes (7): AHNAK2 CLSTN1 KRT2 PRKDC PTPMT1 SLC35F6 TJP1
